Gene lists read by software from the paper's tables and supplementary files (Rummagene). Names were converted to human gene symbols, whatever the organism studied; row order is not kept.

Genes (7): NR1H2, CD36, SREBF2, ABCG1, APOA1, GAPDH, HMGCR
Column: Table1.docx-0-Target_Antigen

Paper: PMC12484024
